Gene lists read by software from the paper's tables and supplementary files (Rummagene). Names were converted to human gene symbols, whatever the organism studied; row order is not kept.

Genes (1985): AADAT, AAK1, AASDH, AASS, ABCA1, ABCB7, ABCC4, ABHD18, ABHD2, ABHD5, ABI2, ABL2, ABLIM1, ACBD3, ACBD5, ACER2, ACER3, ACOX1, ACSL3, ACTR2, ACTR8, ACVR2A, ACVR2B, ADAM22, ADAM9, ADAMTS18, ADAMTS3, ADAMTS6, ADAMTSL1, ADAT1, ADCY6, ADGRA3, ADGRB3, ADGRL2, ADGRV1, ADNP, ADNP2, ADO, AFAP1, AFDN, AFF1, AFG1L, AFG2A, AFTPH, AGFG1, AGL, AGO2, AGO3, AGO4, AGPS, AGTPBP1, AHI1, AIDA, AK3, AKAP10, AKAP11, AKAP13, AKAP19, AKAP6, AKAP7, AKAP9, AKT3, ALCAM, ALDH5A1, ALG10B, ALG11, ALG9, ALK, ALKBH8, ALMS1, ALPK1, ALS2, AMACR, AMOT, ANAPC1, ANAPC4, ANGEL2, ANK3, ANKAR, ANKIB1, ANKMY2, ANKRD12, ANKRD13C, ANKRD26, ANKRD28, ANKRD34A, ANKRD34B, ANKRD39, ANKRD42, ANKRD50, ANKRD6, ANKRD61, ANO10, ANO6, AP1S3, AP3S1, AP3S2, APAF1, APBA1, API5, APLF, APOOL, APPBP2, APPL1, AQP11, ARAP2, ARFGEF1, ARFGEF2, ARFIP1, ARG1, ARHGAP10, ARHGAP26, ARHGAP5, ARHGAP8, ARHGEF12, ARHGEF2, ARHGEF9, ARID1B, ARID2, ARID4A, ARID4B, ARID5B, ARIH2, ARK2N, ARL15, ARL5A, ARMCX3, ARMCX4, ARMCX5, ARMH3, ARNT2, ARPIN, ARSG, ASAH2B, ASB3, ASCC3, ASH1L, ASPH, ASXL2, ATAD2B, ATE1, ATF2, ATF6, ATF7IP, ATG16L1, ATL2, ATM, ATOSA, ATP10D, ATP11C, ATP6V0A1, ATP6V0A2, ATP7A, ATP7B, ATP8A2, ATP9A, ATP9B, ATRX, ATXN1, ATXN7, AUH, AVL9, AZI2, B4GALT5, BACE1, BACH1, BAZ2B, BBIP1, BBS10, BBS2, BBS7, BBX, BCDIN3D, BCKDHB, BCL2, BCL2L11, BCLAF1, BCLAF3, BEND7, BICRAL, BIRC2, BIRC6, BLACAT1, BLTP1, BLTP3A, BLTP3B, BLZF1, BMAL1, BMI1, BMPR1A, BMPR2, BOD1L1, BPNT1, BPNT2, BPTF, BRAF, BRAP, BRD10, BRD8, BRDT, BROX, BRWD1, BRWD3, BTAF1, BTBD3, BTBD8, BTRC, BZW1, C12orf76, C14orf39, C18orf32, C1RL, C1orf50, C2CD2, C2CD5, C2orf68, C3orf52, C3orf70, C6orf62, C9orf72, CA14, CA5B, CAAP1, CAB39, CACUL1, CALCOCO2, CAMK1D, CAMK2D, CAMKMT, CAMSAP2, CANT1, CAP2, CAPN7, CAPRIN1, CASP7, CASP8AP2, CATSPERT, CBFB, CBLB, CBR4, CBX5, CCDC112, CCDC117, CCDC121, CCDC152, CCDC171, CCDC174, CCDC32, CCDC47, CCDC6, CCDC82, CCDC88A, CCND2, CCNI, CCNJ, CCNT1, CCNT2, CCNY, CCNYL1, CCP110, CCSER1, CCSER2, CDC14A, CDC14B, CDC37L1, CDC40, CDC42BPA, CDC50A, CDC73, CDH19, CDK13, CDK17, CDK19, CDKAL1, CDKL1, CDKL5, CDKN1B, CDKN2AIP, CDKN2B, CDON, CDS2, CDYL, CEBPZ, CECR2, CEMIP2, CENPC, CEP128, CEP135, CEP162, CEP170, CEP192, CEP290, CEP295, CEP350, CEP41, CEP44, CEP57L1, CEP68, CEP83, CEPT1, CFAP92, CFAP97, CHD2, CHD9, CHIC1, CHM, CHMP3, CHPT1, CHSY1, CIAO1, CIPC, CIT, CLASP2, CLCC1, CLCN3, CLCN5, CLEC16A, CLMN, CLN8, CLOCK, CLTC, CLYBL, CMTM4, CMTM6, CMYA5, CNGA1, CNKSR3, CNNM2, CNOT1, CNOT2, CNOT4, CNOT6L, CNST, CNTRL, COBLL1, COG2, COL24A1, COPG2, COX18, COX19, CPD, CPEB2, CPEB3, CPLANE1, CPNE8, CPSF6, CRACD, CRBN, CREB1, CRIM1, CRLF3, CRLS1, CRNKL1, CRY1, CRYBG3, CSNK1A1, CSPP1, CSRNP3, CSTF2T, CTDSPL, CTNNB1, CTNND1, CTR9, CTTNBP2NL, CUL3, CUL4B, CWC27, CWF19L2, CXorf38, CYB5R5, CYP20A1, CYP3A5, DACH1, DCAF10, DCAF16, DCAF17, DCAF6, DCBLD2, DCHS2, DCLRE1C, DCP1A, DCP1B, DCTD, DCUN1D3, DCUN1D4, DDHD1, DDX3X, DDX43, DDX6, DEFB131B, DENND11, DENND1B, DENND4C, DENND5B, DENND6A, DEUP1, DFFA, DGKD, DGLUCY, DHFR2, DHX40, DHX57, DIAPH2, DIP2A, DIP2C, DIS3, DISC1, DMD, DMXL2, DNAJC10, DNAJC24, DNAJC27, DNAL1, DOCK1, DOCK3, DOCK7, DOCK9, DOK6, DOP1A, DOP1B, DPY19L2, DPY19L3, DSEL, DTNA, DUS4L-BCAP29, DUSP16, DUSP18, DUSP19, DYM, DYNC1I2, DYNC1LI2, DYNC2H1, DYNC2I1, DYNC2LI1, DYRK1A, DYRK2, DZANK1, DZIP3, E2F3, EAF1, ECPAS, EDA, EDEM1, EDEM3, EDRF1, EEA1, EEF1AKMT2, EEF1AKMT3, EEIG2, EFR3A, EGLN1, EIF2AK2, EIF2AK3, EIF2S3B, EIF4B, EIF4EBP2, EIF4G2, ELAC1, ELAPOR2, ELAVL2, ELF1, ELF2, ELK4, ELMOD2, ELOVL5, ELOVL7, ELP2, EML4, EMSY, ENAH, ENTPD4, ENTPD7, EOGT, EPB41, EPB41L4A, EPB41L4B, EPC1, EPC2, EPG5, EPM2AIP1, EPN2, ERCC4, ERCC6, ERCC6L2, ERI2, ERMAP, ERO1B, ERV3-1, ESCO1, ESF1, ESRRG, ESYT2, ETAA1, ETFBKMT, ETFDH, ETFRF1, ETV5, EVC2, EVI5, EXOC1, EXOC4, EXOC8, EXPH5, FAM110B, FAM111A, FAM120A, FAM120B, FAM120C, FAM13B, FAM161B, FAM199X, FAM217B, FAM227B, FAM228B, FAM53C, FANCF, FARP1, FASTKD2, FAT3, FBXL2, FBXL20, FBXL4, FBXO11, FBXO28, FBXO48, FBXO8, FBXO9, FBXW2, FBXW7, FEZ2, FGD4, FGD6, FGF13, FGFR1OP2, FHDC1, FHIP2A, FIG4, FIGN, FKTN, FMNL2, FMR1, FNDC3B, FOCAD, FOXN2, FOXN3, FOXO3, FOXP2, FRA10AC1, FREM2, FRK, FRMD4B, FRS2, FRYL, FSD1L, FTO, FUBP1, FUT4, FZD3, G3BP1, G3BP2, GAB1, GABPA, GABRB3, GALNT11, GALNT7, GANC, GAPVD1, GAREM1, GARNL3, GARRE1, GBE1, GCC2, GDAP2, GDF7, GDPGP1, GFM2, GGA2, GGPS1, GIGYF2, GIT2, GLRA3, GLRX2, GLT8D1, GLUD2, GLYR1, GMCL1, GNAQ, GNAT2, GNE, GNL3L, GNPAT, GNPTAB, GOLGA1, GOLGA4, GOPC, GORAB, GPAM, GPATCH11, GPATCH2, GPATCH2L, GPHN, GPLD1, GPM6B, GPR135, GPR137C, GPR155, GPR173, GPR180, GPR75, GPRASP1, GPRASP2, GRAMD1C, GREB1, GREB1L, GRIK2, GRK3, GRK4, GRSF1, GSPT2, GSTCD, GTF2I, GUF1, GULP1, GXYLT1, GZF1, HACE1, HADHB, HAPSTR1, HAUS3, HDIP1, HEATR4, HEATR5A, HEATR5B, HECTD1, HECTD2, HELB, HELQ, HELZ, HERC1, HERC4, HFE, HHAT, HIBCH, HIF3A, HINT3, HIP1, HIPK1, HIPK2, HIPK3, HLCS, HMBOX1, HMGN1, HNRNPLL, HNRNPR, HOOK1, HOOK3, HPS5, HS3ST5, HSD17B12, HSDL1, HSPA12A, HSPA13, HSPA1L, HUNK, HUS1, HYCC1, HYCC2, IBTK, ICA1L, IDE, IER3IP1, IFNAR1, IFT172, IFT38, IFT56, IFT70A, IFT74, IFT81, IFT88, IGSF10, IKZF2, IKZF4, IL17D, IL17RD, ING3, INO80D, INPP4A, INPP5A, INPP5B, INPP5F, INSR, INTS6, INTU, IPMK, IPO11, IPO7, IPO8, IQGAP1, IRAK1BP1, IRS2, ITCH, ITPRIPL2, ITSN1, ITSN2, IVNS1ABP, JAK1, JMJD1C, JMY, JRKL, KALRN, KANK1, KANSL1, KANSL1L, KAT6A, KAT6B, KATNAL1, KBTBD2, KBTBD7, KCTD18, KCTD20, KCTD6, KCTD7, KDM1B, KDM3B, KDM4C, KDM5A, KDM6A, KDM7A, KHDRBS1, KIAA0232, KIAA0753, KIAA1143, KIAA1328, KIAA1549, KIAA1586, KIAA1614, KIAA1958, KIDINS220, KIF13A, KIF16B, KIF27, KIF2A, KIF3A, KIF5B, KIRREL3, KLF11, KLF12, KLF7, KLF8, KLHDC10, KLHL11, KLHL15, KLHL2, KLHL20, KLHL23, KLHL27, KLHL3, KLHL8, KLHL9, KLLN, KMT2A, KMT2C, KMT2E, KMT5B, KPNA5, KRABD2, KRABD5, KRAS, KRR1, KTN1, L3MBTL3, L3MBTL4, LANCL3, LARGE1, LARP1B, LARP4, LARS1, LATS1, LCA5, LCOR, LCORL, LEMD3, LGR4, LHX9, LIMS1, LIN54, LIN7C, LMAN1, LMBR1, LMBRD2, LNPK, LNX2, LONRF2, LPGAT1, LPIN1, LPP, LRBA, LRCH1, LRIF1, LRIG1, LRIG2, LRIG3, LRP11, LRP6, LRRC37A2, LRRC37A3, LRRC37B, LRRC8B, LRRCC1, LRRFIP1, LRRFIP2, LRRN1, LSM11, LTN1, LYG2, LZTFL1, MACF1, MACIR, MAGI1, MAML2, MAML3, MAMLD1, MAN1A2, MANBA, MAP3K2, MAP3K20, MAP3K9, MAP4K3, MAP4K5, MAP9, MAPK1, MAPK14, MAPK8, MAPKAPK5, MARCHF7, MARCHF8, MARF1, MAST4, MATCAP2, MBD5, MBNL1, MBNL3, MBOAT1, MBOAT2, MBP, MBTD1, MBTPS2, MCFD2, MCL1, MCM3AP, MCM9, MCTP2, MCUR1, MDM2, MDN1, ME2, MED13, MED13L, MED23, MEF2A, MEIS1, MEMO1, MERTK, METTL14, METTL15, METTL21A, MFAP3, MFAP3L, MFSD11, MFSD6, MFSD8, MGA, MGAT5, MIA3, MIB1, MICOS10, MICU3, MID2, MIGA1, MINAR1, MINDY2, MIOS, MIPOL1, MIS18BP1, MKLN1, MLH1, MLH3, MLLT10, MLYCD, MMAA, MMGT1, MMUT, MOB1B, MON2, MORC3, MOSMO, MOSPD2, MPDZ, MPHOSPH8, MPPE1, MPRIP, MPZL1, MRPS18C, MRTFB, MSI2, MSL3, MTA3, MTAP, MTERF4, MTM1, MTMR10, MTMR3, MTMR8, MTMR9, MTO1, MTR, MTRF1L, MTX3, MYCBP2, MYEF2, MYH10, MYLIP, MYO16, MYO1B, MYO9A, MYOM1, N4BP1, N4BP2, NAA16, NAA25, NAALAD2, NAALADL2, NABP1, NAF1, NANOS1, NAP1L5, NAPEPLD, NAPG, NAV2, NBAS, NBEA, NBEAL1, NBPF1, NBPF14, NBPF15, NBPF26, NBPF3, NBPF9, NCKAP1, NCOA1, NCOA2, NCOR1, NDRG3, NDUFS1, NEB, NEBL, NEDD4L, NEK1, NEK3, NEK4, NEMF, NEMP2, NET1, NEU3, NEURL1B, NEXMIF, NF1, NFASC, NFAT5, NFATC3, NFIA, NFIB, NFKB1, NFX1, NFXL1, NGLY1, NHLRC2, NHLRC3, NHS, NIBAN1, NIN, NIPA1, NKIRAS1, NLGN3, NLN, NME6, NME7, NMT2, NOA1, NOAZFP, NOL4L, NOMO2, NOMO3, NOPCHAP1, NOS1AP, NOTCH2, NOVA1, NPAT, NPEPPS, NPNT, NPY1R, NR1D2, NR2C2, NR2F2, NRDE2, NREP, NRIP1, NRXN3, NT5C2, NUDT16, NUDT4, NUFIP2, NUP153, NUP160, NUP42, NUP58, OCRL, ODF2L, ODR4, OGA, OGFRL1, OMA1, ONECUT2, OPHN1, OR2A7, ORC2, ORC4, OSBPL10, OSBPL1A, OSBPL3, OSBPL8, OSBPL9, OSGEPL1, OSGIN2, OTUD1, OTUD4, OXNAD1, OXR1, OXSR1, PABIR1, PABIR3, PABPC4L, PAIP2B, PAN3, PANK1, PANK3, PANX1, PAPSS1, PARG, PARP11, PARP4, PATJ, PAWR, PAX8, PBRM1, PBX1, PBX3, PCDH9, PCDHA10, PCDHB3, PCDHB5, PCDHGB1, PCDHGB6, PCF11, PCLO, PCM1, PCMTD2, PCNX1, PCNX2, PCSK7, PCYOX1, PDCD4, PDCD6IP, PDE12, PDE3B, PDE7A, PDE8A, PDE8B, PDIK1L, PDK3, PDLIM5, PDP1, PDP2, PDPK1, PDS5B, PDSS2, PDXDC1, PDZD2, PDZD8, PEG10, PELI1, PELI2, PEX13, PEX5L, PFKFB2, PGBD2, PGM2L1, PGM3, PGRMC2, PHACTR2, PHC3, PHF10, PHF14, PHF20, PHF20L1, PHF3, PHF7, PHIP, PHLPP2, PHOSPHO1, PHOSPHO2, PHTF1, PIAS2, PIBF1, PICALM, PIGA, PIGF, PIK3C2A, PIK3C2G, PIK3C3, PIK3R1, PIKFYVE, PIWIL4, PKD2, PKHD1, PKN2, PKNOX1, PLA2G12A, PLAA, PLAG1, PLAGL1, PLCB1, PLCE1, PLEKHA3, PLEKHA5, PLEKHA7, PLEKHA8, PLEKHB2, PLEKHG1, PLEKHH2, PLEKHM3, PLGRKT, PLPP6, PLS3, PLXNA2, PMM2, PMS1, PMS2, POC1B, POFUT3, POLH, POLI, POLR1B, POLR2B, POMK, POU3F2, PPARA, PPM1B, PPM1D, PPM1H, PPP1R12A, PPP1R15B, PPP1R1C, PPP1R21, PPP1R3D, PPP2R3A, PPP2R5A, PPP3CA, PPP4R1, PPP4R2, PPP4R3B, PPP6R3, PPTC7, PRDM10, PREPL, PRIMPOL, PRKAA2, PRKAB2, PRKAR1A, PRKAR2A, PRKCA, PRKCE, PRKCH, PRKD3, PRKRA, PRLR, PRMT2, PRMT9, PROX1, PRP4K, PRPF18, PRPF40A, PRR14L, PRSS51, PSD3, PSIP1, PSMD6, PSPC1, PTAR1, PTCH1, PTEN, PTGR3, PTK2, PTPDC1, PTPN12, PTPN14, PTPN3, PTPN4, PTPRG, PTPRK, PUM2, PURB, PUS10, PUS7L, PYGO1, PYROXD1, QNG1, QRICH1, R3HCC1L, RAB11FIP1, RAB11FIP2, RAB18, RAB1A, RAB21, RAB22A, RAB29, RAB3GAP1, RAB3GAP2, RAB3IP, RAB5A, RAB9B, RABGAP1, RABGAP1L, RAF1, RALGAPA1, RALGAPA2, RALGAPB, RALGPS1, RALGPS2, RANBP17, RANBP2, RANBP6, RANBP9, RAP2A, RAP2C, RAPGEF4, RAPGEF5, RAPH1, RASA2, RASAL2, RASSF8, RB1, RB1CC1, RBAK, RBBP6, RBBP9, RBFOX2, RBL2, RBM12, RBM12B, RBM15, RBM26, RBM41, RBM45, RBMS1, RBPJ, RBSN, RC3H1, RC3H2, RCBTB1, RCOR3, RDH14, REL, RELCH, RESF1, REST, REV1, REV3L, RFC1, RFT1, RFX3, RFXAP, RGMB, RHBDD1, RHOQ, RIC1, RIC8B, RICTOR, RIF1, RIMKLA, RIMS1, RIPK1, RLF, RLIM, RMND1, RNASEH1, RNASEL, RNF103, RNF115, RNF141, RNF144A, RNF146, RNF149, RNF150, RNF169, RNF175, RNF213, RNF216, RNF38, RNLS, RNMT, RO60, ROBO2, ROCK1, ROCK2, RORA, RPGR, RPGRIP1L, RPP14, RPRD1A, RPRD1B, RPS6KA3, RPS6KA5, RPS6KA6, RPS6KB1, RRAGD, RSBN1L, RSF1, RSPH3, RTL5, RUBCN, RUFY2, RUFY3, RUNX1, RYBP, RYR2, S100PBP, SACM1L, SACS, SALL2, SAMD12, SAMD5, SAMD8, SAP30L, SARM1, SASH1, SATB1, SATB2, SAV1, SAXO6, SBF2, SBNO1, SC5D, SCAF11, SCAF8, SCAI, SCAMP1, SCAPER, SCARB2, SCFD2, SCMH1, SCRN3, SCUBE3, SCYL2, SCYL3, SDAD1, SDCCAG8, SEC22C, SEC23B, SEC24B, SEC31A, SEC63, SECISBP2, SECISBP2L, SEL1L, SENP6, SENP7, SEPSECS, SEPTIN11, SEPTIN2, SERAC1, SERINC3, SERINC5, SERTAD4, SESN1, SESTD1, SETBP1, SETD2, SETD7, SETX, SF3B1, SFMBT1, SFT2D2, SFXN2, SGK3, SGPL1, SH3D19, SHOC1, SHPRH, SHQ1, SHTN1, SIAH1, SIK2, SIRT1, SKIL, SLAIN2, SLC10A5, SLC10A7, SLC11A2, SLC12A2, SLC15A4, SLC16A9, SLC18B1, SLC19A2, SLC22A5, SLC24A1, SLC25A18, SLC25A26, SLC25A30, SLC25A51, SLC26A2, SLC26A5, SLC30A6, SLC30A7, SLC35A3, SLC35B3, SLC35B4, SLC35D1, SLC35D2, SLC35D4, SLC35E3, SLC35F5, SLC36A1, SLC39A10, SLC39A6, SLC4A7, SLC5A3, SLC60A2, SLC7A6, SLC9A6, SLCO4C1, SLF1, SLF2, SLFN5, SLITRK5, SLK, SLMAP, SLX4IP, SMAD2, SMAD4, SMAD5, SMAD9, SMAP1, SMARCA1, SMARCA2, SMARCA5, SMARCAD1, SMC3, SMC5, SMCHD1, SMG1, SMG8, SMURF2, SMYD4, SNAPC3, SNRNP48, SNTB2, SNURF, SNX29, SNX5, SOCS5, SOCS6, SON, SORL1, SOS1, SOX11, SP3, SP4, SPAG16, SPAG9, SPART, SPATA46, SPG11, SPIDR, SPIN3, SPIRE1, SPMIP4, SPOP, SPOPL, SPRED2, SPRY3, SPTBN1, SPTLC2, SRBD1, SRCAP, SREK1, SRFBP1, SRGAP1, SRGAP2C, SRP72, SRPK1, SRSF10, SSH2, SSR1, STAG2, STAM, STARD9, STAT5B, STAU1, STIM2, STK31, STK32B, STK39, STK4, STRN, STT3B, STX17, STX3, STXBP4, STXBP5, SUCO, SUDS3, SUN1, SUPT20H, SUPT7L, SWAP70, SWT1, SYDE2, SYN3, SYNE2, SYNJ1, SYNJ2BP, SYNRG, SYT2, SYTL4, SYTL5, TAB2, TAB3, TACC1, TAF1, TAF9B, TAMM41, TANC1, TANC2, TAOK1, TASOR, TASOR2, TASP1, TBC1D12, TBC1D14, TBC1D15, TBC1D19, TBC1D32, TBC1D4, TBC1D5, TBC1D8B, TBC1D9, TBCEL, TBCK, TBK1, TCEANC2, TCERG1, TCF12, TCF7L2, TCP11L1, TCP11L2, TCTN2, TDRD3, TEAD1, TENM1, TENT4B, TEP1, TET1, TET2, TEX2, TGFBR1, TGFBR3, TGOLN2, THADA, THAP2, THAP6, THAP9, THNSL1, THNSL2, THRB, THSD7A, THUMPD1, TIAM2, TIGAR, TIGD2, TIGD7, TIMM23B, TIRAP, TJP1, TLCD5, TLDC2, TLK1, TLN2, TLR5, TMC7, TMED8, TMEM131L, TMEM150C, TMEM168, TMEM170A, TMEM170B, TMEM181, TMEM184C, TMEM245, TMEM41B, TMEM43, TMEM63C, TMEM67, TMEM87B, TMOD2, TMPPE, TMTC2, TMX3, TNFRSF11A, TNKS, TNKS2, TNPO1, TNRC6A, TNRC6B, TNRC6C, TOGARAM1, TOM1L1, TOP2B, TOPORS, TOR1AIP1, TOR1AIP2, TP53BP1, TPP2, TRAF6, TRAM1L1, TRAPPC10, TRAPPC11, TRAPPC8, TREML4, TRIM2, TRIM24, TRIM25, TRIM33, TRIM37, TRIM4, TRIM68, TRIP12, TRMT11, TRMT1L, TRMT2B, TRNT1, TRPC1, TRPS1, TSC1, TSEN2, TSLIG3A, TSNAX, TSPAN5, TSPO2, TSPYL1, TSPYL4, TSTD2, TTBK2, TTC12, TTC13, TTC17, TTC19, TTC21B, TTC28, TTC3, TTC39B, TTC39C, TTC6, TTI1, TTLL11, TTLL5, TTPA, TTYH2, TUBE1, TULP4, TUT4, TUT7, TVP23B, TXLNG, TXNDC16, TYW1B, TYW3, TYW5, UAP1, UBA3, UBE2D1, UBE2E1, UBE2G2, UBE4A, UBN2, UBR1, UBR2, UBR3, UBR5, UBXN2B, UBXN4, UCHL5, UFL1, UFSP2, UGCG, UGGT2, UGP2, UHMK1, UHRF2, ULK2, UPRT, USF3, USO1, USP12, USP13, USP15, USP16, USP24, USP28, USP3, USP32, USP34, USP37, USP38, USP4, USP40, USP42, USP43, USP45, USP47, USP51, USP53, USP54, USP6NL, USPL1, UTP15, UTP20, UTRN, UVRAG, UXS1, VAPA, VAPB, VASH2, VCPIP1, VEZF1, VEZT, VPS13A, VPS13B, VPS13C, VPS13D, VPS26C, VPS41, VPS54, VTI1A, VWA8, WAC, WAPL, WASF3, WASHC2C, WASL, WDFY1, WDFY3, WDR11, WDR17, WDR19, WDR26, WDR31, WDR35, WDR36, WDR37, WDR44, WDR48, WDR7, WDR88, WDSUB1, WEE1, WLS, WNK3, WRN, WWC3, WWP1, XIAP, XKR6, XPC, XPO4, XPR1, XRCC5, XRN1, XRN2, XRRA1, YAF2, YAP1, YIPF4, YME1L1, YOD1, YPEL4, YWHAB, YY2, ZBED3, ZBED8, ZBTB1, ZBTB10, ZBTB14, ZBTB2, ZBTB21, ZBTB24, ZBTB26, ZBTB33, ZBTB34, ZBTB37, ZBTB41, ZBTB43, ZBTB44, ZBTB49, ZBTB8A, ZC2HC1A, ZC3H10, ZC3H12C, ZC3H6, ZC3H7A, ZDBF2, ZDHHC17, ZDHHC2, ZDHHC20, ZDHHC23, ZFAND4, ZFAND5, ZFC3H1, ZFHX2, ZFHX3, ZFP1, ZFP3, ZFP37, ZFP62, ZFP69, ZFP69B, ZFP90, ZFP91, ZFX, ZFYVE9, ZHX1, ZHX3, ZKSCAN2, ZKSCAN3, ZKSCAN4, ZKSCAN7, ZKSCAN8, ZMYM1, ZMYM2, ZMYM4, ZMYM5, ZMYND11, ZNF106, ZNF107, ZNF12, ZNF121, ZNF124, ZNF132, ZNF138, ZNF140, ZNF141, ZNF143, ZNF160, ZNF175, ZNF182, ZNF184, ZNF189, ZNF197, ZNF2, ZNF207, ZNF215, ZNF217, ZNF22, ZNF221, ZNF232, ZNF236, ZNF24, ZNF248, ZNF267, ZNF268, ZNF274, ZNF275, ZNF281, ZNF283, ZNF287, ZNF292, ZNF311, ZNF322, ZNF326, ZNF33A, ZNF33B, ZNF346, ZNF35, ZNF354C, ZNF37A, ZNF391, ZNF397, ZNF407, ZNF41, ZNF426, ZNF445, ZNF449, ZNF451, ZNF462, ZNF483, ZNF484, ZNF485, ZNF490, ZNF501, ZNF502, ZNF507, ZNF510, ZNF518A, ZNF518B, ZNF519, ZNF554, ZNF555, ZNF557, ZNF559, ZNF561, ZNF562, ZNF572, ZNF587, ZNF587B, ZNF594, ZNF595, ZNF605, ZNF619, ZNF620, ZNF621, ZNF623, ZNF624, ZNF630, ZNF638, ZNF641, ZNF644, ZNF652, ZNF654, ZNF660, ZNF674, ZNF678, ZNF680, ZNF699, ZNF704, ZNF713, ZNF717, ZNF718, ZNF721, ZNF732, ZNF736, ZNF75A, ZNF75D, ZNF774, ZNF778, ZNF780A, ZNF780B, ZNF782, ZNF791, ZNF792, ZNF8, ZNF800, ZNF805, ZNF81, ZNF821, ZNF827, ZNF839, ZNF84, ZNF841, ZNF852, ZNF860, ZNF891, ZNF92, ZNG1B, ZNHIT6, ZRANB1, ZSCAN12, ZSCAN20, ZSCAN23, ZSCAN26, ZSCAN30, ZSCAN31, ZSWIM6, ZXDA, ZXDB, ZYG11B
Column: 13062_2025_598_MOESM2_ESM.xlsx-Table_S8-clst_2

Genes (1563): ABCA4, ABCA6, ABCA9, ABCB1, ABCG2, ABI3, ABI3BP, ABLIM3, ACAA2, ACAP1, ACKR4, ACOT9, ACP2, ACP5, ACRBP, ACSL1, ACSL4, ACSS3, ACY3, ADA2, ADAM19, ADAM28, ADAM8, ADAMDEC1, ADAMTSL4, ADAP2, ADCY7, ADCYAP1, ADGRE1, ADGRE2, ADGRE3, ADGRE5, ADGRG2, ADGRG5, ADORA1, ADORA3, ADPRH, ADRA2A, ADRB2, ADTRP, AGAP2, AGRP, AHR, AIF1, AIM2, AKAP5, AKNA, ALDH1A2, ALOX5, ALOX5AP, AMPD3, AMZ1, ANGPTL1, ANK2, ANKRD1, ANKRD13A, ANKRD22, ANKRD29, ANKRD33B, ANKRD44, ANOS1, ANPEP, ANTXR2, ANXA2R, ANXA3, ANXA5, ANXA6, AOAH, AOX1, AP1S2, APBB1IP, APH1B, APOBEC3G, APOBEC3H, APOBR, APOC1, APOE, APOL2, APOL3, APOL4, APOL6, AQP9, AREG, ARHGAP15, ARHGAP18, ARHGAP20, ARHGAP22, ARHGAP25, ARHGAP29, ARHGAP30, ARHGAP31, ARHGAP4, ARHGAP45, ARHGAP9, ARHGDIB, ARHGEF10L, ARHGEF3, ARHGEF6, ARID5A, ARL11, ARL6IP5, ARMCX1, ARPC1B, ARRB2, ARRDC2, ARSB, ART4, ASGR1, ASGR2, ATG4A, ATG7, ATOX1, ATP10A, ATP2A3, ATP6V0D1, ATP6V0D2, ATP6V1B2, ATP8B4, AXL, B2M, B3GALT2, BANK1, BATF, BATF2, BATF3, BBS12, BCAT1, BCL2A1, BCL2L14, BEST1, BHLHE22, BHLHE41, BIN1, BIN2, BIRC3, BIRC7, BLNK, BMP2K, BMP4, BNIP5, BRINP3, BST1, BTK, BTLA, BTN2A2, BTN3A1, BTN3A2, BTN3A3, C10orf143, C11orf21, C16orf54, C16orf86, C19orf38, C1QA, C1QB, C1QC, C1QTNF2, C1S, C1orf162, C1orf54, C2, C3, C3AR1, C4B, C5AR1, C5orf58, CACNA2D4, CACNG4, CADM3, CALHM2, CALHM6, CAMK1, CAMK1G, CAMK2N1, CAMK4, CAMP, CAP1, CAPG, CARD11, CARD16, CARD6, CARD8, CARD9, CARMIL2, CASP1, CASP10, CASP4, CASP5, CASS4, CATSPER1, CBFA2T3, CBLN3, CBX7, CCBE1, CCDC200, CCDC28A, CCDC69, CCDC71L, CCDC88B, CCL1, CCL13, CCL17, CCL18, CCL19, CCL2, CCL21, CCL22, CCL23, CCL24, CCL25, CCL28, CCL3, CCL3L3, CCL4, CCL4L2, CCL5, CCL7, CCL8, CCN5, CCR1, CCR2, CCR3, CCR4, CCR5, CCR7, CCR8, CCRL2, CD101, CD14, CD163, CD163L1, CD180, CD1D, CD2, CD200R1, CD209, CD22, CD226, CD244, CD247, CD274, CD28, CD300A, CD300C, CD300E, CD300LB, CD300LF, CD33, CD36, CD37, CD38, CD3D, CD3E, CD3G, CD4, CD40, CD40LG, CD47, CD48, CD5, CD52, CD53, CD59, CD6, CD69, CD7, CD70, CD72, CD74, CD80, CD83, CD84, CD86, CD8A, CD8B, CD96, CDA, CDC42EP3, CDC42SE2, CDH23, CDO1, CDR2, CDYL2, CEACAM21, CEACAM3, CEACAM4, CEBPB, CEBPE, CELF2, CEP85L, CETP, CFD, CFH, CFL2, CFLAR, CH25H, CHI3L1, CHI3L2, CHIT1, CHRDL1, CHRNA1, CHRNA6, CHST11, CHST13, CHST15, CHURC1, CIITA, CLC, CLCN4, CLEC10A, CLEC12A, CLEC1A, CLEC2B, CLEC2D, CLEC4D, CLEC4E, CLEC5A, CLEC6A, CLEC7A, CLIC2, CLNK, CMA1, CMKLR1, CMTM1, CMTM3, CMTM7, CNDP2, CNGB1, CNN3, CNR1, CNRIP1, COL6A5, COL6A6, COLEC12, CORO1A, CORO7, COTL1, COXFA4L3, CPA3, CPED1, CPPED1, CPQ, CPVL, CR1, CREBL2, CREBRF, CREM, CRTAM, CRYBB1, CRYL1, CSF1, CSF1R, CSF2, CSF2RB, CSF3R, CST6, CST7, CTLA4, CTSB, CTSC, CTSD, CTSG, CTSL, CTSO, CTSS, CTSW, CTSZ, CX3CR1, CXCL10, CXCL11, CXCL12, CXCL13, CXCL16, CXCL5, CXCL9, CXCR3, CXCR4, CXCR6, CYB561A3, CYBA, CYBB, CYFIP2, CYLD, CYP1B1, CYP27A1, CYP27B1, CYP2U1, CYP7B1, CYRIA, CYSLTR1, CYSLTR2, CYTH4, CYTIP, CYTL1, DAB2, DAPP1, DBH, DCLK1, DCSTAMP, DDO, DDX60L, DENND1C, DENND2D, DENND3, DEPP1, DEXI, DLG2, DNAJB9, DNAJC1, DNAJC5B, DNASE2B, DNM3, DOCK10, DOCK11, DOCK2, DOCK4, DOCK8, DOK1, DOK2, DOK3, DOK5, DPEP1, DPEP2, DPH3, DPYD, DTX1, DUSP10, DUSP26, DUSP5, DYSF, EBI3, EFEMP1, EGR2, EHD1, EHD4, EIF4E3, ELK3, ELMO1, EMILIN2, EMP3, ENC1, ENPP2, ENPP6, ENTHD1, ENTPD1, EOMES, EPB41L2, EPB41L3, EPHA3, EPSTI1, ERAP1, ERAP2, EREG, ERMN, ESR1, ESRRB, ETS1, ETV1, ETV7, EVI2A, EVI2B, EVL, EXOC3L4, F13A1, F5, F8, FABP3, FADS3, FAM124A, FAM163B, FAM20A, FAM228A, FAM241A, FAM78A, FAR2, FAS, FASLG, FAT4, FATE1, FBLN7, FBP1, FBXO6, FCAR, FCER1G, FCGR1A, FCGR2A, FCGR2B, FCGR3A, FCGRT, FCHO1, FCHSD2, FCMR, FCN1, FCRL2, FCRL3, FCRL6, FCRLB, FERMT3, FES, FFAR4, FGD2, FGD3, FGD5, FGF20, FGF7, FGL2, FGR, FKBP15, FKBP5, FLI1, FLT3, FLVCR2, FMNL1, FMNL3, FMO2, FMO3, FNBP1, FOLR2, FOLR3, FOXP3, FPR1, FPR2, FPR3, FREM1, FRMD3, FRMD4A, FRZB, FTL, FUCA1, FUOM, FUT7, FUT8, FXYD5, FYB1, FYN, G0S2, GAB3, GAL3ST4, GALC, GAPT, GAS7, GASK1B, GATA3, GATA6, GATM, GBGT1, GBP1, GBP2, GBP3, GBP4, GBP5, GCA, GCNT1, GCNT4, GDF5, GDPD5, GFI1, GHRL, GIMAP1, GIMAP2, GIMAP4, GIMAP5, GIMAP6, GIMAP7, GIMAP8, GJD3, GK, GLDN, GLIPR1, GLIPR2, GLRX, GLS, GLT1D1, GLUL, GMFG, GMIP, GMPR, GNAI2, GNAO1, GNB4, GNG2, GNG7, GNG8, GNGT2, GNLY, GNS, GP1BA, GPA33, GPAT2, GPBAR1, GPD1, GPR132, GPR141, GPR15, GPR171, GPR174, GPR18, GPR183, GPR25, GPR34, GPR65, GPR82, GPR84, GPR85, GPRIN3, GPSM3, GPX1, GPX3, GRAMD1B, GRAP2, GSAP, GSDMA, GSTK1, GUCY1A1, GYPC, GYPE, GZMA, GZMB, GZMH, GZMK, GZMM, HAAO, HABP4, HACD4, HAMP, HAPLN3, HAVCR2, HBB, HCK, HCLS1, HCST, HDAC9, HDC, HDX, HERPUD1, HEXB, HGF, HHEX, HIVEP3, HK3, HLA-DMA, HLA-DMB, HLA-DOA, HLA-DOB, HLA-DPA1, HLA-DPB1, HLA-DQA1, HLA-DQA2, HLA-DQB1, HLA-DQB2, HLA-DRA, HLA-DRB1, HLA-DRB5, HLA-E, HLA-G, HLX, HMOX1, HNMT, HPGDS, HPR, HRCT1, HRH2, HS3ST2, HS3ST3B1, HSD11B1, HSD17B14, HSH2D, HTR1D, HTR2B, HTRA4, HVCN1, ICAM1, ICAM2, ICAM3, ICOS, ID2, IDO1, IDS, IFFO1, IFI30, IFITM2, IFNAR2, IFNG, IFNGR1, IFNGR2, IGF1, IGFLR1, IGSF21, IGSF6, IKZF1, IKZF3, IL10RA, IL12RB1, IL13RA1, IL13RA2, IL15, IL15RA, IL16, IL17REL, IL18, IL18BP, IL18R1, IL18RAP, IL1B, IL1R1, IL21R, IL22RA2, IL27RA, IL2RA, IL2RB, IL2RG, IL32, IL33R, IL34, IL4I1, IL4R, IL7, IL7R, INPP4B, INPP5D, INSL3, IP6K3, IPCEF1, IQGAP2, IQSEC1, IQSEC3, IRAG2, IRAK2, IRAK3, IRF1, IRF2, IRF4, IRF5, IRF7, IRF8, ISCU, ISG20, ITGA4, ITGAE, ITGAL, ITGAM, ITGAX, ITGB2, ITGB3, ITGB7, ITK, ITLN1, ITM2A, ITPR1, ITPR2, JAK2, JAK3, JAML, JAZF1, JCHAIN, JDP2, JHY, JPH4, KAT2B, KBTBD8, KCNA3, KCNAB2, KCNJ1, KCNJ10, KCNJ5, KCNK13, KCNMA1, KCNMB1, KCNN3, KCNN4, KCNT2, KCTD12, KEL, KIAA0040, KIAA0513, KIF17, KIF21B, KIF25, KIR2DL4, KLF6, KLF9, KLHDC7B, KLHL14, KLHL4, KLHL6, KLRB1, KLRC1, KLRC2, KLRD1, KLRF1, KLRG1, KMO, L1TD1, LACC1, LACTB, LAG3, LAIR1, LAIR2, LAP3, LAPTM5, LAT2, LBP, LCK, LCP1, LCP2, LDLRAD4, LDOC1, LGALS12, LGALS2, LGALS3, LGALS9, LGI2, LGMN, LHFPL2, LILRA1, LILRA2, LILRA4, LILRA5, LILRA6, LILRB1, LILRB2, LILRB3, LILRB4, LILRB5, LIMD2, LIPA, LIPC, LITAF, LIX1L, LMO2, LPXN, LRCH2, LRRC25, LRRC55, LRRC8C, LRRN2, LRRN3, LSP1, LST1, LTA, LTB, LTC4S, LXN, LY75, LY86, LY9, LY96, LYL1, LYN, LYSMD2, LYZ, M1AP, MAFB, MAL, MAN1A1, MAN1C1, MAN2B1, MAOB, MAP1LC3B, MAP1LC3C, MAP3K14, MAP3K3, MAP3K7CL, MAP3K8, MAP4K1, MAPKAPK3, MAPRE2, MARCHF1, MARCHF2, MARCHF3, MARCO, MAST3, MAT2B, MATK, MBNL2, MCEMP1, MCOLN2, MCTP1, MCUB, MDFIC, MEF2C, MEFV, METRNL, MFNG, MGAT1, MGAT4A, MICAL1, MICAL2, MICB, MILR1, MITF, MLKL, MMP19, MMP25, MMP7, MMP9, MNDA, MOB3B, MOXD1, MPC1, MPEG1, MPP1, MR1, MRAS, MRC1, MS4A14, MS4A2, MS4A4A, MS4A4E, MS4A6A, MS4A7, MSN, MSR1, MT1A, MT1E, MT1F, MT1M, MTMR14, MTMR6, MTTP, MYADM, MYBPC2, MYD88, MYEOV, MYL12A, MYO1F, MYO1G, MYO7A, N4BP2L1, NAAA, NAALADL1, NAGA, NALF1, NAV3, NCAM2, NCEH1, NCF1, NCF2, NCF4, NCKAP1L, NCOA4, NCR1, NCR3, NDP, NECAP2, NECTIN3, NEK6, NEURL3, NFAM1, NFATC2, NFE2L3, NFKB2, NFKBIA, NFKBIE, NINJ1, NKAIN4, NKG7, NLRC3, NLRC4, NLRC5, NLRP1, NLRP12, NLRP2, NLRP3, NMUR1, NNMT, NOD2, NPFFR1, NR1H3, NRK, NRP1, NRROS, NT5E, NTAN1, NTN4, NTNG1, NUB1, NUBP1, NUPR1, NXF3, ODAM, OLFML3, OLR1, OPTN, ORAI2, OSCAR, OSM, OSTM1, P2RX1, P2RX2, P2RX5, P2RX7, P2RY10, P2RY12, P2RY13, P2RY14, P2RY6, PADI2, PAG1, PAGE5, PALD1, PALM2AKAP2, PAPLN, PAPSS2, PAQR5, PAQR8, PARD3B, PARP15, PARP8, PARVG, PATL2, PCBP3, PCDHGA10, PCDHGA12, PCED1B, PDCD1, PDCD1LG2, PDE1A, PDE1B, PDE4A, PDE4B, PDE4DIP, PDE6B, PDE6G, PDGFD, PDLIM2, PEA15, PF4, PHACTR1, PHF11, PIK3AP1, PIK3CD, PIK3CG, PIK3IP1, PIK3R5, PIK3R6, PILRA, PIP4K2A, PIP4P2, PKD2L1, PKDCC, PKIB, PKIG, PLA1A, PLA2G15, PLA2G2A, PLA2G2D, PLA2G4C, PLA2G7, PLAAT4, PLAUR, PLB1, PLCB2, PLCG2, PLCL1, PLCL2, PLD4, PLEK, PLEKHF1, PLEKHO1, PLEKHO2, PLIN2, PLK3, PLPP1, PLSCR4, PLXNC1, PLXND1, PMP22, PNRC1, POPDC2, POU2F2, POU6F1, PPARG, PPBP, PPM1K, PPM1M, PPM1N, PPP1R16B, PPP3CC, PRAM1, PRDM8, PREX1, PRF1, PRKACB, PRKAR2B, PRKCB, PRKCQ, PROCR, PRR33, PRRG1, PRSS1, PRSS2, PRSS36, PRUNE2, PRXL2C, PSAP, PSAPL1, PSMB10, PSTPIP1, PTAFR, PTCRA, PTGDS, PTGER1, PTGER2, PTGER4, PTGFR, PTGIR, PTGIS, PTGS1, PTK2B, PTPN22, PTPN6, PTPN7, PTPRC, PTPRJ, PTPRN2, PTPRO, PTX3, PXK, PYHIN1, QKI, QPCT, RAB20, RAB31, RAB33A, RAB37, RAB39A, RAB39B, RAB42, RAB43, RAB8B, RAC2, RANBP3L, RAP1A, RARRES1, RASA3, RASAL3, RASGEF1B, RASGRP1, RASGRP2, RASGRP3, RASGRP4, RASSF1, RASSF2, RASSF3, RASSF4, RASSF5, RBM43, RBP4, RBP5, RCBTB2, RCSD1, REELD1, RELN, RELT, REM1, REN, RENBP, RETN, RFTN1, RFX5, RGL1, RGS1, RGS10, RGS13, RGS14, RGS18, RGS19, RGS2, RGS3, RHEX, RHOA, RHOF, RHOG, RHOH, RILPL2, RIN3, RINL, RIPK2, RIPK3, RIPOR2, RLN2, RNASE2, RNASE6, RNASET2, RNF125, RNF130, RNF144B, RNF166, RNF19A, ROR1, RP2, RPS6KA1, RRAD, RSPO3, RSU1, RTKN2, RTN1, RTN2, RUBCNL, RUFY4, S100A4, S100B, S1PR2, S1PR4, SAA2, SAMD4A, SAMD9L, SAMHD1, SAMSN1, SARDH, SASH3, SCARF1, SCG5, SCIMP, SCML4, SDC3, SDCBP, SDS, SEC24D, SECTM1, SEL1L3, SELE, SELENOP, SELL, SELP, SELPLG, SEMA4D, SEMA7A, SEPTIN1, SEPTIN6, SERPINA3, SERPINA5, SERPINB9, SERPING1, SETDB2, SFMBT2, SFXN3, SGCE, SGTB, SH2B3, SH2D1A, SH2D1B, SH2D2A, SH3BGRL, SH3BP5, SH3KBP1, SH3TC1, SHFL, SHISAL2A, SIDT1, SIGLEC1, SIGLEC10, SIGLEC12, SIGLEC14, SIGLEC15, SIGLEC6, SIGLEC7, SIGLEC8, SIGLEC9, SIPA1, SIRAL1, SIRPA, SIRPB1, SIRPB2, SIRPG, SIT1, SKAP1, SKAP2, SLA, SLA2, SLAMF1, SLAMF6, SLAMF7, SLAMF8, SLC11A1, SLC12A7, SLC15A3, SLC16A10, SLC16A6, SLC17A5, SLC17A9, SLC18A2, SLC1A3, SLC25A45, SLC26A4, SLC29A3, SLC2A3, SLC2A5, SLC2A6, SLC40A1, SLC43A2, SLC46A3, SLC47A1, SLC5A8, SLC66A3, SLC6A12, SLC7A7, SLC8A1, SLCO2A1, SLCO2B1, SLCO5A1, SLFN11, SLFN12, SLFN12L, SLN, SMAD7, SMAP2, SMIM43, SMPDL3A, SMTNL1, SNAI3, SNCG, SNX10, SNX2, SNX20, SNX22, SOAT1, SOCS1, SOD2, SOWAHD, SOX8, SP100, SP110, SP140, SPAG4, SPATA12, SPATA13, SPATS2L, SPCS3, SPI1, SPIB, SPN, SPNS3, SPOCK2, SPP1, SPRED1, SQOR, SRGN, SSTR2, ST3GAL2, ST3GAL6, ST6GAL1, ST8SIA1, ST8SIA4, STAB1, STAC, STAC2, STAC3, STAMBPL1, STAP1, STARD3NL, STARD8, STAT1, STAT4, STAT5A, STEAP3, STING1, STK10, STK17A, STK17B, STOM, STX11, STX12, STX2, STX7, SUCNR1, SULT1B1, SUSD1, SUSD3, SYK, SYNE3, SYNGR3, SYNPO, SYNPO2, SYS1, SYT11, SYTL2, TACR1, TAGAP, TAOK3, TAP2, TAPBP, TAPBPL, TASL, TBC1D1, TBC1D10C, TBC1D2B, TBX21, TBXAS1, TCF7, TCIRG1, TCL1A, TCN2, TDRD6, TDRD9, TENT5C, TESPA1, TFEB, TFEC, TGFBR2, TGM2, THBS4, THEMIS, THEMIS2, THYN1, TIGIT, TIMD4, TIMP1, TIPARP, TIPE2, TIPE3, TK2, TLR1, TLR10, TLR2, TLR3, TLR4, TLR6, TLR7, TLR8, TM6SF1, TMC8, TMEM106A, TMEM119, TMEM121B, TMEM140, TMEM150B, TMEM156, TMEM176A, TMEM176B, TMEM229B, TMEM236, TMEM255A, TMEM266, TMEM273, TMEM37, TMEM51, TMEM52B, TMEM71, TMEM86A, TMIGD2, TMIGD3, TMOD1, TMPRSS3, TMSB4X, TMT1A, TNF, TNFAIP2, TNFAIP3, TNFAIP8, TNFRSF10D, TNFRSF11B, TNFRSF14, TNFRSF1B, TNFRSF4, TNFRSF8, TNFRSF9, TNFSF12, TNFSF13B, TNFSF14, TNFSF8, TNIK, TNIP1, TNIP3, TNNI2, TNS3, TOX, TOX2, TP53INP1, TPBGL, TPK1, TPP1, TPSAB1, TPSB2, TPSD1, TRABD2A, TRABD2B, TRAF1, TRAF3IP3, TRANK1, TRAT1, TREM2, TREML1, TREML2, TRIM14, TRIM21, TRIM22, TRIM36, TRIM38, TRIM55, TRIM6, TRIM61, TRPM2, TRPV2, TSC22D3, TSPAN31, TSPAN32, TSPAN4, TVP23A, TWF2, TXK, TXLNB, TXNDC15, TXNIP, TYMP, TYROBP, UBA7, UBASH3A, UBASH3B, UBE2E2, UBE2J1, UCP2, UNC13D, UNC5A, UTS2, VAMP5, VASH1, VASN, VAV1, VCAM1, VDR, VENTX, VIM, VMO1, VNN1, VNN2, VSIG4, VSIR, VSTM1, VTN, WARS1, WAS, WDFY4, WIPF1, WWC2, XCL2, XCR1, YPEL2, ZAP70, ZBED2, ZBP1, ZBTB32, ZBTB46, ZC3H12D, ZC4H2, ZEB2, ZFP36L2, ZFP57, ZFYVE28, ZMYND15, ZNF101, ZNF154, ZNF331, ZNF366, ZNF438, ZNF671, ZNF683, ZNF804A, ZNF831, ZNF835, ZNFX1, ZPLD1
Column: 13062_2025_598_MOESM2_ESM.xlsx-Table_S8-clst_3

Paper: PMC11753169 (part 6 of 12)
